Paper: PMC4322965
Gene lists read by software from the paper's tables and supplementary files (Rummagene). Names were converted to human gene symbols, whatever the organism studied; row order is not kept.

Column: oncotarget-05-12203.pdf-4-Unnamed_0
Genes (29): RNF43, CD55, CAMK2N1, SLC16A3, RGS2, S100A2, AKR1B10, NMRAL1, RBMS1, COTL1, KYNU, ANKRD12, ARHGEF26, LIF, BMP2K, FN1, ALDH3B1, ST6GALNAC1, CD151, SAT1, MUC5AC, SLC1A1, ANP32A, FOXP1, LGR4, SLC39A4, GCNT3, JAG1, CEMIP
